Paper: PMC11053490
Source: Rummagene, which extracts columns of genes from supplementary tables. Genes are given as human symbols even where the study used another organism, and not in the table's order.

Column: nutrients-16-01135.nxml-Table_3-Unnamed_0
Genes (10): F7, F9, F11, F8, F10, F12, F5, F3, F2, ATP5PF
